Gene lists read by software from the paper's tables and supplementary files (Rummagene). Names were converted to human gene symbols, whatever the organism studied; row order is not kept.

Genes (8): CD163, CSF1, MSH2, CD8A, MLH1, PMS2, AFP, MSH6
Column: 10120_2024_1562_MOESM2_ESM.xlsx-Supplementary_Table_1-Table_1_Primary_antibodies_used_for_immunohistochemical_staining

Paper: PMC11706836
